Paper: PMC3088570
Source: Rummagene, which extracts columns of genes from supplementary tables. Genes are given as human symbols even where the study used another organism, and not in the table's order.

Column: 1471-2164-12-184-S3.XLS-Table_S2-Region_Name
Caption: and amplified with index specific primers from the Illumina Mutiplex Oligonucleotide kit. Equal concentrations (1.**3**)  Additional file 3Supplemental table S1  Click here for file
Genes (20): ATM BARD1 BRCA1 BRCA2 BRIP1 CDH1 CHEK2 MLH1 MLH3 MRE11 MSH2 MSH6 NBN PALB2 PMS1 PMS2 PTEN RAD50 RAD51C TP53
